Paper: PMC8155247
Gene lists read by software from the paper's tables and supplementary files (Rummagene). Names were converted to human gene symbols, whatever the organism studied; row order is not kept.

Column: Data_Sheet_1.docx-1-Upregulated_genes
Caption: concentrations were measured in plasma and in supernatants after stimulation with enzyme-linked immunosorbent assay (**Supplementary Table 1**)  Click here for additional data file
Genes (48): ATP2A2 CHLSN COQ10B CR1 CXCR2 DDX60 DNASE1L1 DUSP18 EPM2AIP1 EREG FABP4 FCGR2B FPR2 GABBR1 HERC5 HSF2 IER5 IFITM2 IKBIP KCNJ15 LENG8 LIPN LY6E MAN2B1 MB21D2 NCAPD2 NDRG2 OASL PACC1 PDLIM7 PHF10 RBM4 RFC5 RGS18 RHOBTB1 RIGI SEMA4A SNAP47 SPATA20 SRGAP2C STK38L TARBP2 TENT2 THAP12 TMEM176B TPRG1L ZCCHC2 ZNF200

Column: Data_Sheet_1.docx-1-Upregulated_genes_1
Caption: concentrations were measured in plasma and in supernatants after stimulation with enzyme-linked immunosorbent assay (**Supplementary Table 1**)  Click here for additional data file
Genes (48): ABCD3 ACSM3 ANKRD52 BMAL1 CAPN10 CCDC57 CD1C CEP170 CEP19 CMPK2 CREB5 CUL9 CYP2S1 DHX16 DNPEP DTX3L EIF2AK2 EIF5 FANCF FPR2 HLCS ICA1 IRF7 JUN JUP KCNE3 KLHDC10 LGALS9 METTL9 PARP12 PATL2 PHF10 PLEKHM2 PNPT1 RFC5 RGS18 RIOK2 RNASEK SHISA5 TCEA2 THAP12 TMEM242 TNFAIP3 TP53I11 TRIP11 ZBTB38 ZNF143 ZNF614

Column: Data_Sheet_1.docx-1-Upregulated_genes_2
Caption: concentrations were measured in plasma and in supernatants after stimulation with enzyme-linked immunosorbent assay (**Supplementary Table 1**)  Click here for additional data file
Genes (47): ABCD3 ADAT2 ANPEP CENPW CEP19 CLEC12B CPEB2 CRTAM CTSL CYBRD1 DHRS4L2 DHX16 ERLEC1 FADS2 FOS GPSM3 GTPBP1 GTPBP10 ICA1 IFI44L IFITM3 IL18BP KCNE3 LARP1B LGALS2 LGALS3BP MCCC2 MRPL22 MX2 NDUFS8 OSBPL5 PARP14 PARP9 PPAN RNASEH2B S100A12 SAMD4A SCD STAT1 SULT1B1 TMCC1 TOX2 TP53I11 TRAF5 UTP15 VASH1 ZUP1

Column: Data_Sheet_1.docx-1-Upregulated_genes_3
Caption: concentrations were measured in plasma and in supernatants after stimulation with enzyme-linked immunosorbent assay (**Supplementary Table 1**)  Click here for additional data file
Genes (44): ACAP3 ADCY9 ALG3 ANPEP APOBEC3A BCL7A BCL9L C12orf43 CCT6B CD52 CENPF CHST13 CMTR1 CRTAM DNAJC3 EIF4A1 ERLEC1 F8A1 FAM50B FEM1C GPATCH11 HTRA1 KIAA1328 LARP1B MED17 MRPL22 MX1 NAGS NFATC2IP NRG1 OAZ2 OXCT1 P2RY2 PBDC1 PPT2 PTGER4 RESF1 S100A12 SMIM13 SOCS3 SUMF2 TBXAS1 VPS9D1 ZFAND2A

Column: Data_Sheet_1.docx-1-Downregulated_genes
Caption: concentrations were measured in plasma and in supernatants after stimulation with enzyme-linked immunosorbent assay (**Supplementary Table 1**)  Click here for additional data file
Genes (45): ACP5 ARHGEF12 BCL9L DIPK2A DNAJC3 DSE F11R F8A1 FADS3 FMC1 FN1 GON4L HTRA1 IFI30 IFIT3 IL7R INTS2 ISG15 L3MBTL2 LILRA6 MASTL MTMR12 MVB12B NDUFA12 NEDD1 NUDT4 OAS3 OSCAR PML RPH3A SH3BP2 SH3GLB2 SHFL SOCS3 SOWAHC TMTC2 TRABD TRIB1 TSPAN4 TSPYL4 TYMP WDR27 YWHAE ZNF532 ZNF789

Column: Data_Sheet_1.docx-1-Downregulated_genes_1
Caption: concentrations were measured in plasma and in supernatants after stimulation with enzyme-linked immunosorbent assay (**Supplementary Table 1**)  Click here for additional data file
Genes (47): ACP5 AP2S1 ARHGEF12 ATF5 BLVRA BTG2 C14orf119 CAPNS1 CCL3L1 CD1E CHMP4A DUSP2 EGR1 FMNL1 IFI35 IFIT1 IFT20 IL7R KCNMB1 LILRA4 LRRFIP2 LY6G5C MGME1 MOGS MRPS2 NFE2L3 NRBF2 PALLD PES1 POLG2 PSD3 RSAD2 RWDD2B SCAMP5 SERPING1 SGK1 SH3TC1 SLC23A2 SPNS1 TLR4 TMEM160 TRIM13 UPK3A VSTM1 YWHAE ZNF408 ZNF614

Column: Data_Sheet_1.docx-1-Downregulated_genes_2
Caption: concentrations were measured in plasma and in supernatants after stimulation with enzyme-linked immunosorbent assay (**Supplementary Table 1**)  Click here for additional data file
Genes (44): ACBD6 ANKRD28 ARRDC4 BHLHE40 BMAL1 BST2 C1orf115 C1orf56 CIMAP1B DUS4L EGR2 FAHD2A IFT20 LPAR1 LRRFIP2 MARCKS MTARC1 NDUFS8 NRBF2 OAS2 PALLD PCNX4 PLEKHG3 PRMT9 RGS2 RPL36A RUNX3 SGPL1 SIGLEC1 SIRT7 SLC16A6 SMARCE1 SMPD3 TCTN3 THBD TLR4 TMEM168 TMEM220 TMEM91 TOP1 USP21 ZNF232 ZNF296 ZNF354A

Column: Data_Sheet_1.docx-1-Downregulated_genes_3
Caption: concentrations were measured in plasma and in supernatants after stimulation with enzyme-linked immunosorbent assay (**Supplementary Table 1**)  Click here for additional data file
Genes (45): ADAM15 AP2A1 ARRDC4 ASGR1 BCAT1 CBX7 CCDC126 CUL1 DUS4L DUSP6 DYNLT3 FHIP2B FOLR3 FOS FXYD6 GBP3 GMIP GPATCH11 GPRIN3 HCST HEMGN IFI6 ITGAV MED10 NME9 PTGES RBM3 RNF213 RSU1 SELL SGMS1 SGPL1 SH3PXD2B SLC16A6 SNRPN SOCS6 SPATS2L TMC8 TMEM41B TOP1 UCP2 ULK4 USP19 ZBTB42 ZNF335

Column: Data_Sheet_1.docx-1-Downregulated_genes_4
Caption: concentrations were measured in plasma and in supernatants after stimulation with enzyme-linked immunosorbent assay (**Supplementary Table 1**)  Click here for additional data file
Genes (42): APBB3 ATP2A2 CBX7 CDKL5 CR1 CST3 CXCR2 DCAKD ENC1 ENGASE EPSTI1 EREG ERI1 EVL FABP5 GPRIN3 HELZ2 ID2 IFI44 IL11RA IRF9 NAA40 NRIP3 OXNAD1 PLBD1 PTK6 SCNM1 SGMS1 SNAP47 SOCS6 SPP1 TARBP1 TLR1 TMEM175 TMEM38B TMTC2 UBE2L6 UROS ZBP1 ZNF503 ZNF808 ZSCAN29
